Paper: PMC12302549
Source: Rummagene, which extracts columns of genes from supplementary tables. Genes are given as human symbols even where the study used another organism, and not in the table's order.

Column: ADVS-12-e03499-s001.pdf-1-Marker
Genes (7): CD274, CD4, CD8A, CEACAM8, CR2, FCER2, MMP9

Column: ADVS-12-e03499-s001.pdf-3-Unnamed_0
Genes (13): ARID1A, ARID1B, ATM, CCND1, CCNE1, CSMD3, ERBB2, ERBB3, MYC, PIK3CA, PTEN, SMAD4, TP53

Column: ADVS-12-e03499-s001.pdf-5-CAP1
Genes (36): ABRACL, AGAP3, AP2A2, ATP13A3, BORCS8, CBLB, DYNLT1, EOGT, FYB1, GYS1, ITGB2, LOC102723407, LRRC32, LSM2, MCOLN1, MX1, NECAP2, OSBPL3, OSBPL5, PARP10, PIK3R1, PKN1, PLEKHO2, PSMA5, RHOG, SAMHD1, SEMA4A, SERPINB9, STAG2, SUN2, TBC1D10B, TBC1D23, TMED8, TTC39C, UBLCP1, VPS41

Column: ADVS-12-e03499-s001.pdf-6-TSPAN14
Genes (38): ARFGEF1, ARHGAP15, CNPY3, CYTH4, DAGLB, DHPS, DOCK2, EDNRA, FYN, GNG5, HAT1, IKBKE, KCNAB1, LYN, LZIC, MAPK13, MTA2, NUDT3, NUP188, NUP205, PFDN1, PPP2R5B, PSMB8, PTK2B, PTPN6, RABEP1, RAVER1, RNF213, SASH3, SELENOS, SERPINB8, SKIC8, SPAG9, STX6, TBC1D10C, VCP, VPS28, ZFYVE1

Column: ADVS-12-e03499-s001.pdf-7-ERLEC1
Genes (37): ABCF2-H2BK1, ALPL, ARMC6, BRK1, CASP8, CSK, CUTC, DOK3, DRAP1, ESRRA, FAS, FES, FMNL1, GBP4, GIMAP4, GSDMD, HGSNAT, IKBKB, IKBKG, KANK3, LCP2, MAPK14, OSBPL10, PDCL3, PI4K2A, PITPNA, PLCB2, PODXL, PPP3CB, PRF1, SP140, STING1, STRIP1, TAPBP, TCAF1, VPS35L, ZMIZ1

Column: ADVS-12-e03499-s001.pdf-8-ARPC5
Genes (39): APOBEC3C, ARHGAP30, ARHGEF6, ARPC2, ATP6V1A, CASP4, CD2, CD53, DOCK8, DOK2, DTX2, EIF2B1, EIF4E2, ELOB, GMIP, INPP5K, INTS3, KIF5B, KPNA1, LBR, LGMN, LMF2, LRCH1, MED18, MTHFD2, RBBP4, RBBP7, RRAGA, SDS, SIRPA, SLC29A3, SWAP70, TASOR, TCIRG1, TXLNA, VPS39, WARS1, XRN1, ZHX3

Column: ADVS-12-e03499-s001.pdf-9-PPP2R5E
Genes (41): ADPGK, ATP6V0D1, CLIP1, CORO1A, CYTH1, DCAF7, DCK, DNASE2, GIMAP8, GRK2, GUCY1A2, GZMB, HLA-A, ITGA4, ITGAL, LAP3, LCP1, LSM1, MAPKAPK3, MEF2D, MICAL1, MPHOSPH8, MTHFR, MYO9B, NOS3, PLEKHM2, PTPRC, PTPRE, RGS19, RIPK1, SEH1L, SLFN11, SLFN5, SNX14, STX3, TAP1, TRAM2, UBE2D1, UBE2Q1, VAV3, WDR45
